Paper: PMC12598010
Source: Rummagene, which extracts columns of genes from supplementary tables. Genes are given as human symbols even where the study used another organism, and not in the table's order.

Column: Datasheet1.pdf-0-Symbol
Genes (15): ABTB3, C1orf87, CLASP1, GRK5, HIPK2, NLK, SATB1, SENP7, SLAIN2, SYMPK, TGFB1, TLN1, TXNDC16, USP9X, WWP1

Column: Datasheet1.pdf-1-USF2
Genes (18): C6orf62, CCDC175, CDIP1, COL6A3, DMTN, EFHC2, EVI5, GATA2, H4C8, ITPR2, KAT2B, KDM5B, NBEAL2, NUSAP1, PTPRJ, SLC27A4, TNS1, TRIP10

Column: Datasheet1.pdf-2-FBXW7
Genes (18): ALDOA, PLEKHA5, PLXDC2, PLXNB3, PTPN12, RAB3GAP2, RANBP9, RNF214, RSRC1, SCLT1, SLC6A4, SNRNP48, SYTL4, TNIK, TUBGCP4, USP21, VAV3, ZZEF1

Column: Datasheet1.pdf-3-PIAS4
Genes (19): DPP9, DYNC1H1, ERBIN, GOLIM4, HECTD4, KPNA5, LCA5, LOXL3, MAP7D3, MAST4, MED13, MED13L, NBAS, NBPF3, NCOA2, NLRC5, NPRL3, NSD2, PDE3A

Column: Datasheet1.pdf-4-DNM3
Genes (18): AGO1, AGPAT1, ANKIB1, ARHGAP10, ARID1A, BAZ2A, BSG, CDKL1, CPEB4, DCAF11, DDX3Y, EIF1AY, NFKBIZ, SPDYC, STX8, TMEM176B, TMSB4Y, UTY

Column: Datasheet1.pdf-5-MYOF
Genes (9): ADK, ASPSCR1, CADM2, E2F1, FBXL4, GNLY, HBD, LARP4, LTF
